Source: Rummagene, which extracts columns of genes from supplementary tables. Genes are given as human symbols even where the study used another organism, and not in the table's order.

Genes (7): ASCL2 ATF4 EGFR ITGA1 ITGA5 ITGA6 XBP1
Column: Table_2.DOCX-0-Gene_name
Caption: Green RT-PCR Reagents Kit (Applied Biosystems, Carlsbad, CA, United States) and primers listed in **Supplementary Table 2**  List of primers used for qPCR  Click here for additional data file

Paper: PMC8446284
